Paper: PMC8326591
Source: Rummagene, which extracts columns of genes from supplementary tables. Genes are given as human symbols even where the study used another organism, and not in the table's order.

Column: main.nxml--Target
Caption: until use for qPCR reactions. Primers used for the gene expression are shown in **Table 2**  Primer sequences used for quantitative real-time polymerase chain reactionGAPDHRRPL30IL-6IL-8MUC2MUC5ACAvBD2PCNAMCT1
Genes (6): GAPDH, IL6, MUC2, MUC5AC, PCNA, RPL30
